Source: Rummagene, which extracts columns of genes from supplementary tables. Genes are given as human symbols even where the study used another organism, and not in the table's order.

Genes (19): RPS21 RPS24 RPS28 HTR1E RPS25 RPS13 RPS20 PSMD1 RPS15 RPS18 RPS23 RPS16 RPS17 RPS5 RPS26 RPS19 FAU RPS27 RPS29
Column: v1.xml--

Paper: PMC4951187
